Paper: PMC10350077 (part 6 of 6)
Gene lists read by software from the paper's tables and supplementary files (Rummagene). Names were converted to human gene symbols, whatever the organism studied; row order is not kept.

Column: media-3.xlsx-_Neuron_Control_Down_KEGG-Gene_Symbol
Genes (2495): AAAS, AACS, AAK1, AAMP, AAR2, AARS1, AARS2, AASDHPPT, AASS, ABCB10, ABCD1, ABCD3, ABCE1, ABCF1, ABCF2, ABCF3, ABHD10, ABHD11, ABHD12, ABHD6, ABI1, ABI2, ABLIM1, ABLIM2, ABR, ACACA, ACAD8, ACAD9, ACADM, ACADSB, ACAP3, ACBD5, ACBD6, ACOT13, ACOX1, ACSL1, ACSS3, ACTN1, ACTN4, ACTR1A, ACTR1B, ACTR3B, ACTR5, ACYP2, ADAM22, ADAM9, ADAR, ADCY5, ADD3, ADGRG1, ADGRG2, ADGRL1, ADGRL2, ADSL, AFG2A, AFG3L2, AGFG1, AGL, AGO1, AGO2, AGPAT3, AGPAT5, AGPS, AHCY, AHCYL1, AHCYL2, AIFM1, AK4, AK6, AKAP1, AKAP8, AKAP9, AKR1C1, AKR1E2, AKT3, ALAD, ALB, ALCAM, ALDH16A1, ALDH18A1, ALDH1A1, ALDH1B1, ALDH1L2, ALDH2, ALDH3A2, ALDH4A1, ALDH5A1, ALDH8A1, ALDH9A1, ALDOA, ALDOC, ALG1, ALG2, ALG3, ALG6, ALG9, ALK, ALS2, AMER2, AMFR, AMOT, AMOTL2, AMPD2, AMPH, AMT, ANAPC1, ANAPC2, ANKIB1, ANKMY2, ANKRD13D, ANKRD17, ANKRD50, ANKS1A, ANP32E, ANXA2, ANXA7, AOX1, AP1B1, AP1S1, AP1S2, AP2A1, AP2A2, AP2S1, AP3M2, AP3S1, APBA1, APBB1, APC, APH1A, APIP, APLP1, APLP2, APMAP, APOB, APOC3, APOE, APPL1, APRT, ARB2A, ARCN1, ARF4, ARFGAP1, ARFGEF3, ARFIP2, ARG2, ARHGAP1, ARHGAP15, ARHGEF11, ARHGEF18, ARHGEF2, ARID1A, ARID1B, ARIH2, ARL15, ARL2, ARL4C, ARL6, ARL6IP5, ARL8A, ARMC10, ARMC6, ARMC8, ARMC9, ARMCX2, ARMH3, ARPC1B, ARPC3, ARPC4, ARPIN, ARRB1, ARSB, ARVCF, ASAH1, ASAP2, ASCC3, ASH2L, ASPHD2, ASRGL1, ASS1, ATAD3A, ATAD3B, ATAT1, ATG3, ATIC, ATP11C, ATP13A1, ATP1A1, ATP1B1, ATP1B2, ATP1B3, ATP2B2, ATP2B3, ATP5IF1, ATP5ME, ATP5MF, ATP5MG, ATP5MJ, ATP5PB, ATP5PD, ATP5PO, ATP6AP1, ATP6AP2, ATP6V0C, ATP6V0D1, ATP6V1C1, ATP6V1D, ATP6V1F, ATP6V1G1, ATP6V1G2, ATP6V1H, ATPAF1, ATPAF2, ATXN10, AUH, AVEN, B4GAT1, BAIAP2, BASP1, BAX, BCAM, BCAP31, BCAR1, BCAS2, BCAT1, BCAT2, BCKDHA, BCKDHB, BCL10, BCL2L1, BCS1L, BDH2, BDNF, BGN, BHMT, BHMT2, BID, BIRC6, BKGD, BLOC1S2, BLTP3A, BLTP3B, BLVRB, BOP1, BORCS6, BPHL, BPNT2, BPTF, BRCC3, BRD4, BRI3, BRIX1, BROX, BRSK2, BSG, BSN, BST2, BTBD17, BTF3L4, BTRC, BUB3, BYSL, BZW1, C17orf75, C19orf12, C1QTNF4, C2CD2L, C2CD4C, C2CD5, C3orf49, C5orf24, C8orf33, C8orf82, CAAP1, CAB39, CACNA1E, CACNA2D3, CACNB1, CAD, CADM1, CADM2, CADM3, CALB1, CAMK2D, CAMLG, CAMSAP2, CAPG, CAPN1, CAPN7, CAPNS1, CAPRIN1, CARM1, CARMIL3, CARS1, CARS2, CASK, CASKIN1, CASP6, CAT, CBARP, CBR1, CBS, CBX8, CC2D1A, CCAR1, CCAR2, CCDC124, CCDC186, CCDC22, CCDC47, CCDC51, CCDC88A, CCDC88C, CCDC90B, CCDC92, CCDC93, CCM2, CCP110, CCT4, CD2BP2, CD47, CD59, CD63, CD99L2, CDC23, CDC27, CDC34, CDC37, CDC37L1, CDC42, CDC42EP4, CDC73, CDH2, CDH6, CDIPT, CDK11A, CDK6, CDK7, CDKAL1, CDKN2AIP, CDKN2D, CDS2, CDV3, CELF3, CEMIP2, CEND1, CENPE, CENPV, CEP170B, CEP41, CEP97, CERS1, CERS2, CERS6, CERT1, CFAP20, CHAT, CHCHD4, CHCHD5, CHCHD6, CHD3, CHD7, CHEK1, CHGA, CHGB, CHID1, CHM, CHML, CHMP1A, CHMP2A, CHMP4A, CHMP5, CHMP7, CHN1, CHN2, CHP1, CIAO1, CIAO2A, CIAO2B, CIAPIN1, CISD2, CKAP4, CLCC1, CLCN4, CLDN6, CLIC1, CLIP3, CLNS1A, CLPTM1, CLPX, CLTA, CLTB, CLTC, CLUH, CLVS1, CLVS2, CMTR1, CNBP, CNNM2, CNOT10, CNOT3, CNTN1, CNTN2, CNTN5, CNTNAP4, CNTNAP5, COA6, COA7, COG1, COG2, COL1A1, COLGALT1, COMMD3, COMMD7, COMMD9, COMT, COPB2, COPS3, COPS7B, COQ3, COQ5, COQ7, COQ9, CORO1A, CORO2A, COX5A, COX7A2, COXFA4, CPEB2, CPLX1, CPLX2, CPNE1, CPNE4, CPNE7, CPNE8, CPOX, CPPED1, CPS1, CPSF1, CPSF3, CPSF7, CPT1C, CPT2, CRABP1, CRACD, CREB1, CRELD2, CRIP2, CRK, CRMP1, CRTAC1, CRTC1, CRYZ, CS, CSDE1, CSK, CSNK1E, CSNK1G1, CSNK1G2, CSRP1, CSRP2, CTBP2, CTCF, CTDP1, CTIF, CTNNBL1, CTSC, CTSD, CTSS, CTTNBP2NL, CUL4A, CUL5, CWC22, CXCR4, CYB5A, CYB5R1, CYB5R3, CYC1, CYCS, CYFIP1, CYGB, CYP2S1, CYP4X1, CYRIA, CYTH2, DAB2IP, DAD1, DAGLB, DARS2, DAZAP1, DBT, DCAF7, DCAKD, DCBLD2, DCC, DCHS1, DCLK1, DCTN3, DCTN4, DCTN5, DCTN6, DCTPP1, DCUN1D1, DCUN1D5, DCX, DDAH1, DDB1, DDOST, DDRGK1, DDX18, DDX19A, DDX20, DDX21, DDX27, DDX3X, DDX42, DDX47, DDX50, DDX52, DDX6, DECR1, DEGS1, DEK, DENND10, DERA, DFFA, DGAT1, DGLUCY, DHCR24, DHCR7, DHFR, DHODH, DHPS, DHRS11, DHRS4, DHX16, DHX30, DIAPH1, DIMT1, DIRAS1, DIRAS2, DIS3, DLG1, DLG2, DLG3, DLST, DMAC2L, DMAP1, DMTN, DMWD, DMXL2, DNAAF10, DNAAF5, DNAJA2, DNAJA3, DNAJB1, DNAJB5, DNAJB6, DNAJC11, DNAJC19, DNAJC2, DNAJC3, DNAJC5, DNAJC7, DNER, DNMT1, DNMT3B, DNTTIP2, DOCK3, DOHH, DPCD, DPF1, DPF2, DPH5, DPM1, DPM3, DPP3, DPP6, DPP8, DPP9, DPPA4, DPYS, DPYSL2, DRG1, DSTN, DTD1, DTNA, DUSP12, DUT, DVL3, DYNC1I1, DYNC1LI1, DYNC1LI2, DYRK1A, DYSF, EARS2, EBF1, EBF3, EBNA1BP2, EBP, ECHDC1, ECI2, ECPAS, ECSIT, EDC3, EDC4, EDIL3, EEF1A1, EEF1B2, EEF1D, EEF1E1, EEF1G, EEFSEC, EFNA3, EFNB1, EFNB2, EFTUD2, EHD3, EHD4, EHMT1, EIF1AD, EIF2B1, EIF2B3, EIF2B5, EIF2S1, EIF2S2, EIF3A, EIF3H, EIF3I, EIF3L, EIF4E2, EIF4E3, EIF4EBP2, EIF4G3, EIF5, ELAC1, ELAVL2, ELAVL4, ELFN1, ELMO2, ELP3, EMC1, EMC10, EMC4, EMC8, EMD, EMG1, EML1, ENDOD1, ENO2, ENOPH1, ENSA, EPB41, EPB41L1, EPB41L2, EPB41L5, EPCAM, EPHB1, EPHB3, EPN2, EPX, ERC1, ERCC2, ERCC3, ERG28, ERGIC3, ERI3, ERLIN1, ERMP1, ERO1A, ERP29, ESYT1, ETFA, ETFB, ETHE1, EVI5L, EXD2, EXOSC10, EXOSC2, EXOSC3, EXOSC7, EXOSC8, EXOSC9, EYA3, FAAH, FADS1, FAH, FAHD1, FAM117B, FAM120B, FAM162A, FAM169A, FAM177A1, FAM234B, FAM241B, FAM3C, FAM8A1, FAR1, FARSB, FASTKD2, FAT2, FAU, FBLIM1, FBXL16, FBXL18, FBXL19, FBXL20, FBXO2, FBXO22, FBXO30, FBXO41, FBXO45, FDFT1, FDPS, FECH, FEN1, FER, FERMT2, FERRY3, FGD4, FGF2, FGFBP3, FHL3, FIBP, FKBP15, FKBP5, FKBP8, FLCN, FLII, FLNA, FLNB, FLOT1, FLOT2, FLVCR1, FMNL2, FMR1, FN1, FN3KRP, FNTB, FOCAD, FOXK2, FRMD3, FRMD4A, FRRS1L, FRY, FSCN1, FSD1L, FTH1, FTSJ3, FUBP1, FUCA1, FUT8, FXN, FXR1, FXYD6, FYN, G3BP2, G6PC3, GABARAP, GABARAPL1, GABARAPL2, GABBR1, GABBR2, GABRA3, GABRB3, GALC, GAN, GAP43, GAR1, GARS1, GATAD2B, GATB, GATC, GBA1, GBA2, GBA3, GBE1, GCA, GCDH, GCLM, GCSH, GDA, GDAP1, GDAP2, GDE1, GEMIN4, GEMIN5, GET3, GFM1, GFM2, GFPT1, GGA3, GGCT, GHITM, GIGYF2, GIPC1, GIT2, GJA1, GK, GLA, GLB1, GLOD4, GLTP, GMFB, GMPPA, GMPPB, GNA11, GNAI1, GNAI2, GNAL, GNAO1, GNAQ, GNAZ, GNB1, GNB2, GNB5, GNG4, GNL2, GNL3, GNL3L, GNPDA2, GNPNAT1, GNS, GOLGA2, GOLGA3, GOLGB1, GOLM1, GOLM2, GOLPH3, GORASP2, GOSR2, GOT1, GPAT4, GPC1, GPC2, GPC4, GPD1L, GPHRB, GPKOW, GPR50, GPRIN1, GPS1, GPSM1, GPSM2, GPT2, GPX1, GRIP1, GRK2, GRM4, GRN, GRPEL1, GRSF1, GRWD1, GSDME, GSK3A, GSK3B, GSPT2, GSTA4, GSTM2, GSTM3, GSTO1, GSTP1, GSTZ1, GTF2B, GTF2F2, GTF3C2, GTPBP1, GTPBP4, GUK1, GYS1, H1-2, H1-3, H1-5, H2AC20, H2AC21, H2AX, H2BC18, HABP4, HACD2, HACD3, HACL2, HADH, HARS2, HAS1, HAT1, HBB, HCN1, HDAC6, HDDC2, HDGFL2, HDHD2, HDHD3, HDHD5, HEATR1, HEATR5B, HEBP2, HECTD1, HECTD3, HECTD4, HELLS, HERC2, HERC4, HEXB, HIC2, HID1, HIKESHI, HINT1, HINT3, HK2, HLA-C, HLCS, HMCES, HMGA1, HMGA2, HMGB3, HMGCR, HMGN1, HMGN3, HMGN4, HNRNPAB, HNRNPD, HNRNPH1, HOOK1, HOOK3, HPCAL1, HPF1, HRNR, HS2ST1, HSD17B4, HSDL2, HSP90B1, HSPA12A, HSPA13, HSPA14, HSPA4, HSPA4L, HSPA5, HSPD1, HSPE1, HTRA2, HYCC2, HYOU1, IAH1, IARS1, IBA57, IDH1, IDH3B, IDH3G, IER3IP1, IFT27, IGBP1, IGDCC4, IGF1R, IGF2BP2, IGF2BP3, IGFBPL1, IGLON5, IGSF3, IKBKG, ILK, IMMT, IMP4, IMPA1, IMPACT, IMPDH1, INA, INPP1, INPP5A, INPP5F, INSR, INTS1, INTS3, INTS7, IP6K1, IPO11, IPO4, IPO8, IQGAP1, IQGAP2, IQSEC1, IRF2BPL, IRGQ, ISCA1, ISLR2, ISOC2, ITGA6, ITGA7, ITGB1, ITM2B, ITM2C, ITPK1, IVD, IVNS1ABP, IWS1, JAGN1, JUP, KATNAL1, KATNAL2, KAZN, KBTBD11, KBTBD6, KCMF1, KCNB2, KCND2, KCTD12, KDELR2, KDM2B, KDM3B, KEAP1, KIAA0513, KIAA2013, KIF11, KIF13B, KIF1B, KIF20A, KIF21A, KIF22, KIF2C, KIF3A, KIF3C, KIF5A, KIFBP, KIFC1, KLHDC4, KLHL22, KPNA2, KRT1, KRT10, KRT18, KRT77, KRT8, KRT9, KRTCAP2, KSR1, L1CAM, L1TD1, L2HGDH, LACTB, LAMB1, LAMP1, LAMTOR1, LAMTOR2, LANCL1, LAP3, LARP7, LAS1L, LCLAT1, LCMT2, LCP1, LDAH, LDHB, LDLR, LEO1, LEPROTL1, LGALS1, LGALS3BP, LGALSL, LGI2, LGMN, LIMA1, LIMCH1, LIMK2, LIMS1, LIN28A, LIN7B, LIN7C, LIX1L, LMAN1, LMBRD1, LMNA, LMTK3, LNPK, LOC102724023, LOXL1, LPCAT1, LPGAT1, LRBA, LRCH3, LRPAP1, LRPPRC, LRRC20, LRRC4, LRRC47, LRRC4B, LRRC57, LRRC8A, LRRC8D, LRRFIP1, LRRN1, LRSAM1, LSAMP, LSM12, LSM14A, LSM4, LSS, LTN1, LUC7L3, LY6H, LYNX1, LYPD1, LYPLA1, LYRM7, LYST, LZIC, LZTFL1, M6PR, MACROD2, MAEA, MAGED2, MAGI1, MAGI2, MAGI3, MAIP1, MAK16, MAN1B1, MAN2A1, MAN2B2, MANF, MAP1LC3A, MAP1LC3B, MAP2, MAP2K1, MAP2K2, MAP2K6, MAP2K7, MAP6, MAP7D2, MAPK7, MAPRE3, MAPT, MARCHF5, MARCKS, MARCKSL1, MARK2, MARS2, MAT2A, MATCAP1, MAU2, MAVS, MB21D2, MCAT, MCCC1, MCCC2, MCM3, MCM4, MCM5, MCM6, MCMBP, MCOLN1, MCU, MDH1, MDH2, MDN1, ME1, ME2, MECP2, MED16, MED27, MED30, MEGF9, MEMO1, MESD, METAP1, METAP2, METTL13, METTL16, METTL26, METTL2B, METTL9, MFN2, MGST1, MGST3, MIA2, MIA3, MICAL3, MIEF1, MIF, MIMS2, MINDY3, MINPP1, MIOS, MIPEP, MIX23, MLEC, MLF2, MLST8, MMAA, MMGT1, MMS19, MMUT, MOCS3, MON2, MOV10, MPDU1, MPP2, MPRIP, MRE11, MRGBP, MRPL14, MRPL15, MRPL16, MRPL17, MRPL19, MRPL20, MRPL23, MRPL24, MRPL28, MRPL32, MRPL37, MRPL38, MRPL39, MRPL4, MRPL41, MRPL43, MRPL44, MRPL45, MRPL47, MRPL48, MRPL49, MRPL53, MRPL54, MRPL58, MRPS11, MRPS14, MRPS15, MRPS17, MRPS18A, MRPS18B, MRPS2, MRPS22, MRPS23, MRPS25, MRPS26, MRPS28, MRPS30, MRPS31, MRPS35, MRPS7, MRRF, MRS2, MSH2, MSH3, MSH6, MSI2, MSMO1, MSRB2, MT-ATP6, MT-CO2, MT-CO3, MTA1, MTA2, MTARC1, MTCH1, MTCH2, MTCL2, MTCL3, MTFR1L, MTHFD1L, MTHFD2, MTIF2, MTMR1, MTMR6, MTRES1, MTSS2, MTUS2, MTX1, MVB12B, MVD, MVK, MYADM, MYBBP1A, MYD88, MYDGF, MYH15, MYH6, MYH9, MYL1, MYL3, MYL6, MYL6B, MYLK, MYO1B, MYO1C, MYO6, MYT1, N4BP1, NAA15, NAA25, NAA35, NAA50, NACAD, NADK2, NADSYN1, NAP1L5, NAPB, NARS2, NASP, NAT10, NAV3, NAXE, NBAS, NBN, NCALD, NCAM1, NCAM2, NCKAP1, NCLN, NDC1, NDEL1, NDRG2, NDUFA2, NDUFA7, NDUFA8, NDUFA9, NDUFAF1, NDUFAF3, NDUFB11, NDUFB3, NDUFB5, NDUFB8, NDUFB9, NDUFS1, NDUFS3, NDUFS5, NDUFS6, NDUFS7, NDUFV1, NEBL, NECAB2, NECTIN1, NECTIN2, NEFL, NEFM, NEGR1, NELFA, NELFB, NELFCD, NF1, NF2, NFS1, NFXL1, NGLY1, NHERF1, NHP2, NIP7, NIPA1, NIPSNAP2, NISCH, NIT1, NIT2, NKRF, NLE1, NLGN2, NLGN3, NLN, NLRP2, NMD3, NME1, NME2, NME3, NME4, NMRAL1, NMT1, NOAZFP, NOC2L, NOL11, NOL4L, NOL6, NOLC1, NOMO2, NOP10, NOP14, NOP16, NOP2, NOP58, NOP9, NOVA1, NPC1, NPC2, NPM1, NPTN, NQO2, NRAS, NRDC, NRM, NRN1, NRXN1, NRXN3, NSDHL, NSG1, NSUN2, NSUN5, NT5C, NT5C3A, NT5C3B, NT5DC2, NT5DC3, NTF3, NTM, NTMT1, NTRK1, NUCB1, NUCKS1, NUCLEOLIN, NUDCD2, NUDCD3, NUDT10, NUDT16L1, NUDT2, NUDT9, NUMA1, NUP133, NUP188, NUP205, NUP43, NUP54, NUP58, NUP62, NUP88, NUP98, NXF1, NXN, OARD1, OAT, OCIAD2, OGDH, OGFOD1, OPA3, ORC2, ORC3, ORC5, OSBP, OSBP2, OSBPL2, OSBPL6, OSBPL9, OSTC, OSTM1, OTUD6B, OVCA2, OXA1L, OXCT1, OXSM, P3H1, P4HA1, P4HB, PAAF1, PABPC4, PACSIN2, PAEP, PAFAH1B3, PAG1, PAIP1, PAK1, PAK5, PALLD, PALM2AKAP2, PALM3, PANK4, PANX1, PAPOLA, PARP2, PARS2, PARVA, PBLD, PBRM1, PBX1, PCBP2, PCBP3, PCCA, PCCB, PCDH1, PCDH10, PCDH7, PCDHB2, PCID2, PCM1, PCNA, PCSK1, PCYT1A, PCYT2, PDAP1, PDCD6, PDCL3, PDE10A, PDE1C, PDE2A, PDHA1, PDIA3, PDIA6, PDLIM1, PDP1, PDPR, PDS5A, PDXP, PDZD11, PEF1, PELI2, PELO, PEMT, PEPD, PEX1, PEX11B, PEX14, PEX16, PEX5, PEX5L, PFDN1, PFDN4, PGAM1, PGAM5, PGBD5, PGD, PGLS, PGM1, PGM2L1, PGM3, PGRMC1, PGRMC2, PGS1, PHACTR1, PHB1, PHB2, PHF24, PHF6, PHIP, PHYHIPL, PI4K2A, PI4KB, PIAS1, PICALM, PICK1, PIGT, PIGU, PIH1D1, PIK3R1, PIP4P1, PIP4P2, PITHD1, PITPNA, PITPNC1, PITPNM1, PITPNM2, PKIA, PLCB3, PLCB4, PLCD1, PLCXD3, PLD3, PLEC, PLEKHA6, PLEKHA8, PLEKHO2, PLK1, PLOD1, PLOD3, PLPPR2, PLPPR3, PLXNA2, PLXNA4, PLXNB1, PLXNB2, PMEL, PML, PMM1, PMPCA, PMPCB, PMVK, PNKP, PNO1, PNPLA6, PODXL, PODXL2, POFUT2, POGLUT1, POGLUT2, POLD1, POLD2, POLDIP3, POLR2H, POLR2J, POM121C, POP1, POTEE, POU5F1, PPAN, PPAT, PPFIA1, PPFIA2, PPFIA3, PPID, PPIL1, PPIL4, PPIP5K2, PPM1A, PPM1B, PPM1F, PPP1CB, PPP1CC, PPP1R10, PPP1R11, PPP1R14B, PPP1R2, PPP1R21, PPP1R3D, PPP1R9A, PPP1R9B, PPP2CB, PPP2R1B, PPP2R2A, PPP2R2D, PPP2R5C, PPP2R5E, PPP3CC, PPP4R3A, PPP5C, PPP6R1, PPT2, PQBP1, PRAF2, PRCC, PRCP, PRDX2, PRDX3, PRDX4, PRDX5, PRDX6, PRG2, PRG3, PRKAA1, PRKAA2, PRKACA, PRKAG1, PRKAR1A, PRKAR2A, PRKAR2B, PRKCA, PRKCI, PRKCSH, PRKRA, PRMT2, PRMT5, PRNP, PRORP, PRPF3, PRPF31, PRPF38A, PRPF40A, PRPF6, PRPH, PRPS2, PRR36, PRRC2A, PRRC2C, PRRT2, PRXL2A, PRXL2B, PSAT1, PSMA4, PSMA5, PSMA7, PSMB1, PSMB4, PSMB6, PSMC2, PSMC6, PSMD1, PSMD10, PSMD13, PSMD5, PSME3, PSME3IP1, PSME4, PSMF1, PSMG1, PSMG3, PTBP3, PTDSS1, PTDSS2, PTGES2, PTGES3, PTGR2, PTMA, PTP4A1, PTPA, PTPN11, PTPN12, PTPN23, PTPN9, PTPRA, PTPRD, PTPRG, PTPRN2, PTPRS, PTRH2, PTS, PUM1, PUM2, PUM3, PURA, PUS1, PUS7, PUSL1, PVR, PWP1, PYCR1, PYCR2, QRSL1, RAB10, RAB11A, RAB11B, RAB13, RAB14, RAB15, RAB1A, RAB1B, RAB22A, RAB23, RAB24, RAB2A, RAB33B, RAB34, RAB35, RAB39B, RAB3A, RAB3B, RAB4B, RAB5A, RAB5B, RAB5C, RAB6A, RAB8A, RAB9B, RABAC1, RABEPK, RABGAP1, RABGAP1L, RABGGTB, RAC1, RAC3, RAD21, RAD23B, RAD50, RADX, RAF1, RAI1, RALA, RALB, RALBP1, RALGAPB, RALY, RAMAC, RANBP1, RANBP2, RANBP6, RAP1A, RAP1GAP2, RAP2A, RAP2B, RAP2C, RAPGEF2, RAPGEF4, RAPH1, RARS2, RAVER1, RBBP5, RBBP7, RBCK1, RBFOX2, RBKS, RBM10, RBM14, RBM15, RBM15B, RBM26, RBM28, RBM39, RBM4, RBM5, RBMS1, RBPJ, RBPMS, RBX1, RCAN3, RCC1, RCC2, RCHY1, RCN2, RDH11, RDH13, RDH14, RECQL, REEP2, REEP5, RELA, RER1, RET, RETREG3, RFC2, RFC3, RFC4, RFC5, RGL2, RGMB, RGS7, RHEB, RHOB, RHOC, RHOT1, RHOT2, RIC8A, RIDA, RIF1, RIMBP2, RIMOC1, RIMS2, RIMS4, RMC1, RNF114, RNF126, RNF2, RNF25, RNF31, RNF40, RNMT, RNPEP, ROCK1, ROGDI, RPA3, RPAP3, RPF2, RPIA, RPL10, RPL11, RPL13, RPL13A, RPL15, RPL18, RPL18A, RPL19, RPL22, RPL24, RPL26L1, RPL27, RPL28, RPL31, RPL34, RPL35, RPL35A, RPL36A, RPL6, RPL7, RPL7A, RPL8, RPLP1, RPN2, RPRD1A, RPRD1B, RPS11, RPS13, RPS14, RPS15A, RPS16, RPS18, RPS19, RPS2, RPS20, RPS23, RPS24, RPS25, RPS27, RPS27A, RPS27L, RPS29, RPS4Y1, RPS6, RPS6KA1, RPS6KA3, RPS7, RPS8, RPS9, RPSA, RRAGA, RRAGC, RRAS2, RRBP1, RRP12, RRP1B, RRP7A, RRP9, RRS1, RSL1D1, RSPRY1, RTCA, RTF2, RTL8C, RTN1, RTN3, RTN4RL2, RUFY2, RUNDC3B, RUNX1T1, RUVBL2, SACM1L, SACS, SAFB, SAFB2, SAMHD1, SAP18, SAR1A, SAR1B, SARM1, SARNP, SARS2, SBDS, SBF2, SBK1, SCAF8, SCAI, SCAMP3, SCAMP5, SCCPDH, SCD, SCFD1, SCG2, SCG5, SCN3B, SCO1, SCO2, SCP2, SCRN3, SCYL1, SDAD1, SDC3, SDF2, SDHB, SDHC, SDK1, SDK2, SDSL, SEC11A, SEC23IP, SEC61A1, SEC61A2, SEC61B, SEC62, SEL1L, SELENBP1, SELENOH, SEMA3C, SEMA4D, SEMA7A, SENP3, SEPTIN3, SEPTIN4, SEPTIN5, SEPTIN7, SERBP1, SERINC1, SERPINB6, SERPINB8, SERPINB9, SERPINI1, SESTD1, SET, SETD3, SEZ6L, SF3A2, SF3B1, SF3B4, SF3B5, SFXN1, SFXN3, SGIP1, SGSM2, SGTB, SH2B1, SH2D3C, SH3BGRL, SH3BGRL2, SH3BGRL3, SH3GL2, SH3GL3, SH3PXD2A, SHANK2, SHD, SHROOM2, SIGMAR1, SIN3A, SIN3B, SIPA1L2, SIRAL1, SIRT2, SIRT5, SKIC2, SLAIN2, SLC12A2, SLC12A6, SLC17A5, SLC18A3, SLC19A1, SLC22A17, SLC25A1, SLC25A11, SLC25A12, SLC25A14, SLC25A15, SLC25A20, SLC25A22, SLC25A29, SLC25A3, SLC25A36, SLC25A4, SLC25A46, SLC25A5, SLC25A6, SLC2A1, SLC2A13, SLC2A3, SLC30A1, SLC30A9, SLC35F6, SLC39A7, SLC3A2, SLC41A3, SLC44A1, SLC44A2, SLC5A7, SLC6A17, SLC6A8, SLC7A1, SLC7A5, SLC7A6, SLC8A1, SLC9A1, SLIRP, SLIT2, SMAD1, SMAD2, SMAD4, SMAP2, SMARCA2, SMARCA4, SMARCC2, SMARCD3, SMC2, SMC4, SMCHD1, SMCR8, SMG1, SMG8, SMG9, SMIM13, SMNDC1, SMS, SNAP29, SNAP91, SNCA, SNCB, SNCG, SND1, SNPH, SNRPA, SNRPB, SNRPB2, SNRPD2, SNRPG, SNU13, SNW1, SNX11, SNX12, SNX2, SNX27, SNX5, SNX6, SNX9, SOD1, SOD2, SON, SORBS1, SORBS2, SORCS2, SORCS3, SORD, SORT1, SOS1, SOS2, SPARC, SPATS2, SPATS2L, SPCS1, SPCS2, SPCS3, SPG21, SPG7, SPIRE1, SPNS1, SPOCK1, SPOCK2, SPOCK3, SPRYD4, SPTAN1, SPTLC1, SQLE, SQSTM1, SRC, SREK1, SRGAP1, SRGAP2, SRI, SRP19, SRP54, SRP72, SRPK1, SRRT, SRSF3, SRSF4, SRSF6, SSBP1, SSBP3, SSH2, SSR3, SSRP1, SSU72, ST7, STARD3NL, STARD9, STAT3, STK11IP, STK25, STK32C, STK38, STK4, STMN1, STMN2, STMN3, STOM, STOML2, STRIP1, STRN, STRN3, STRN4, STX12, STX16, STX18, STX4, STX5, STX6, STX7, STX8, SUCLG1, SUCLG2, SUGP1, SUGP2, SUGT1, SUMF2, SUMO1, SUMO3, SUOX, SUPT16H, SURF4, SUSD2, SV2A, SVOP, SYMPK, SYNE1, SYNGR1, SYNGR3, SYNM, SYNRG, SYT13, SYT2, SYT4, SYT5, SYT7, TALDO1, TANC2, TANGO6, TAOK1, TARDBP, TARS1, TARS2, TARS3, TBC1D10A, TBC1D15, TBC1D17, TBC1D19, TBC1D4, TBC1D5, TBCB, TBCC, TBCE, TBL3, TBPL1, TCEA1, TDP1, TECR, TELO2, TES, TEX10, TF, TFAM, TFB1M, TFRC, TGFBRAP1, THNSL1, THOC5, THY1, THYN1, TIA1, TIAL1, TIMCC, TIMM13, TIMM21, TIMM22, TIMM23, TIMM50, TIMM8B, TIMM9, TIMMDC1, TKT, TLE1, TLE3, TLK2, TLN1, TM7SF2, TM9SF3, TM9SF4, TMA7, TMCO1, TMED1, TMED10, TMED2, TMED4, TMED7, TMED8, TMED9, TMEM106B, TMEM126A, TMEM132E, TMEM163, TMEM165, TMEM167A, TMEM178B, TMEM192, TMEM201, TMEM205, TMEM209, TMEM214, TMEM256, TMEM258, TMEM259, TMEM33, TMEM35A, TMEM43, TMEM87A, TMEM9, TMEM97, TMEM9B, TMLHE, TMOD2, TMSB10, TMSB15B, TMTC4, TMX1, TMX2, TMX3, TNFRSF10B, TNFRSF19, TNIK, TOM1L2, TOMM22, TOMM34, TOR1A, TP53I11, TP53RK, TPD52, TPM1, TPM4, TPP2, TPRN, TRA2A, TRAF2, TRAK1, TRAP1, TRAPPC1, TRAPPC10, TRAPPC14, TRAPPC2B, TRAPPC2L, TRAPPC3, TRAPPC5, TRAPPC9, TRIM24, TRIM26, TRIM3, TRIM32, TRIM36, TRIM46, TRIM67, TRIM71, TRIO, TRIOBP, TRIP12, TRIR, TRMT112, TRMT5, TRMT6, TRNT1, TRUB1, TSC1, TSC2, TSC22D2, TSLIG1, TSLIG3A, TSNAX, TSPAN13, TSPAN18, TSPAN2, TSPYL4, TSR1, TSSC4, TSTD1, TTBK1, TTC1, TTC19, TTC27, TTI1, TTI2, TTL, TTYH3, TUB, TUBA1A, TUBA1C, TUBA4B, TUBB, TUBB2B, TUBB4A, TUBB6, TUBGCP2, TUSC3, TWF1, TXNDC17, TXNDC5, TXNDC9, TXNL1, TYMS, UAP1, UBA2, UBA52, UBAP2, UBE2D1, UBE2D2, UBE2E1, UBE2I, UBE2L6, UBE2N, UBE2R2, UBE3B, UBE3C, UBE4A, UBE4B, UBFD1, UBL4A, UBP1, UBR1, UBTD2, UCHL3, UCKL1, UFC1, UFD1, UFM1, UGDH, UMPS, UNC13A, UPF2, UQCR10, UQCRB, UQCRC2, UQCRH, UQCRQ, UROS, USP12, USP14, USP22, USP32, USP48, USP8, UTP18, UTP4, VAC14, VAMP1, VAMP7, VANGL1, VANGL2, VAT1L, VBP1, VDAC1, VDAC2, VIM, VIPAS39, VKORC1, VMA21, VMP1, VPS18, VPS28, VPS29, VPS33B, VPS35L, VPS36, VPS4A, VPS4B, VPS50, VPS51, VPS53, VRK1, VSNL1, VTA1, VWA5A, WASF1, WASF3, WASHC3, WASHC5, WASL, WBP2, WDFY1, WDR12, WDR18, WDR20, WDR3, WDR36, WDR37, WDR41, WDR43, WDR45, WDR54, WDR6, WDR70, WDR74, WDR77, WIPF2, WNK1, WRAP53, WWP2, XAB2, XKR4, XPNPEP1, XPO1, XPO5, XPOT, XPR1, XRCC1, YARS1, YARS2, YBEY, YBX1, YBX2, YIF1A, YIF1B, YME1L1, YTHDC1, YTHDC2, YWHAB, YWHAE, YWHAH, YWHAQ, YWHAZ, ZC2HC1A, ZC3H13, ZC3H14, ZC3H18, ZC3HC1, ZCCHC17, ZCCHC3, ZCCHC8, ZDHHC17, ZDHHC5, ZFR, ZFYVE1, ZFYVE19, ZMYND8, ZNF207, ZNF22, ZNF316, ZNF326, ZNF346, ZNF428, ZNF462, ZNF512, ZNF638, ZNF687, ZNF768, ZNF787, ZPR1, ZRANB2, ZYX
